Paper: PMC12575079
Source: Rummagene, which extracts columns of genes from supplementary tables. Genes are given as human symbols even where the study used another organism, and not in the table's order.

Column: ofaf626_supplementary_data.docx-1-Assay
Genes (73): SIRT2 SLAMF1 TNFSF14 TNFRSF9 IFNG TNF ARTN CCL19 CCL4 CCL13 ADA CCL25 CD6 CCL20 IL2 CCL7 TSLP CXCL8 CXCL5 HGF IL18 CD8A MMP10 IL5 CCL11 FGF19 TGFA CX3CL1 IL17C IL4 AXIN1 CSF1 IL7 NTF3 SULT1A1 DNER CCL28 CCL23 IL2RB LIFR CD40 VEGFA CCL2 CXCL10 TNFRSF11B CXCL11 IL6 OSM CD244 TNFSF10 IL17A IL10RB CD5 STAMBP CD274 LIF CCL3 IL12B NRTN CCL8 IL10 CST5 TNFSF12 TNFSF11 CXCL1 IL13 CXCL9 LTA GDNF KITLG CDCP1 S100A12 CXCL6
